Gene lists read by software from the paper's tables and supplementary files (Rummagene). Names were converted to human gene symbols, whatever the organism studied; row order is not kept.

Genes (25): INHBA, PITX2, SHOX2, GLI2, NFAT5, KDM5A, TSC22D3, CCL20, PRRX1, ATRX, MFAP4, PECAM1, DLX2, CD93, IL1B, COL15A1, PITX1, UBN1, EREG, CDH5, EMX2, ELF1, IL24, CSF1, GDF15
Column: 1471-2156-5-14.nxml--Gene_Symbol
Caption: very similar with about 80% of the probe sets categorized under 3 GO terms: 5**4**  List of genes grouped under gene ontology molecular functions that showed changes in the discordant monozygotic (MZ) twin pairs but not the concordant pairINHBAIL1BCCL20EREGIL24CSF1PLABC1QR1COL15A1CDH5PECAM1MFAP4GLI2DLX2NFAT5ATRXUBN1ELF1RBBP2PMX1DSIPIPITX2PITX1SHOX2EMX2

Paper: PMC436052
